Paper: PMC13551777
Gene lists read by software from the paper's tables and supplementary files (Rummagene). Names were converted to human gene symbols, whatever the organism studied; row order is not kept.

Column: 12974_2026_3922_MOESM1_ESM.docx-1-PROTEIN
Genes (16): IL33 CST5 CCL23 CCL4 CCL25 TNFRSF11B TNFSF10 CCL2 CCL19 S100A12 IL5 STAMBP FGF19 CD244 CCL3 MMP10

Column: 12974_2026_3922_MOESM1_ESM.docx-2-PROTEIN
Genes (23): IL2RB ARTN CD8A KITLG TNFSF11 IL10 LTA IL10RA LIFR IL18 AXIN1 CCL20 IL17A IL4 VEGFA CXCL5 TSLP IL10RB DNER IL15RA SIRT2 IL13 CXCL9

Column: 12974_2026_3922_MOESM1_ESM.docx-3-PROTEIN
Genes (28): FGF21 IL2 IL17C IL20 CCL7 IL18R1 IL6 NRTN ADA CXCL1 CX3CL1 SULT1A1 IL20RA IL12B CD5 IL24 CSF1 TNFRSF9 SLAMF1 FGF5 FGF23 LIF CASP8 TGFA TNFSF12 IL7 CXCL10 GDNF
